Source: Rummagene, which extracts columns of genes from supplementary tables. Genes are given as human symbols even where the study used another organism, and not in the table's order.

Genes (79): SLC4A11 ERCC3 SLC26A5 ESPN SOX2 KCNE1 COL11A2 WHRN DSPP TCF21 RDX BCS1L FGF3 KCNQ4 TIMM8A SLC17A8 GSDME TBL1X STRC WFS1 CCDC50 TECTA MYO7A MTAP CATSPER2 GJA1 GATA3 OTOA MYH9 TMIE MARVELD2 PAX3 CRYM OTOF COL9A3 ERCC2 SPINK5 MYO3A GJB4 ATP6V1B1 MYO6 LRTOMT PDZD7 MYO1C USH1C OTOR ACTB PMP22 TRIOBP LHFPL5 DIAPH1 LHX3 GRHL2 MYO1A KCNJ10 GSTP1 CDH23 MYO1F GJB1 TMPRSS5 PCDH15 CLDN14 SLC26A4 COCH TMPRSS3 GJB2 JAG1 TMC1 MYH14 NR2F1 PJVK POU4F3 GJB6 BSND ACTG1 ESRRB GJB3 EYA4 MYO15A
Column: pone.0068692.s006.docx-0-Table_S2_List_of_80_genes_related_to_NSHL_for_targeted_resequencing
Caption: 80 reported NSHL-related genes (Fig. 1). We have captured 1254 exons of 80 genes (**Table S2**)  List of 80 genes related to NSHL for targeted resequencing.(DOCX)  Click here for additional data file

Genes (9): OTOR WFS1 OTOF MYO6 STRC GJB3 MYO3A COL11A2 COCH
Column: pone.0068692.s005.docx-0-Gene_variant
Caption: previously [6]. Sanger sequencing was performed using specific primers for each exon as described (**Table S1**)  Primer sequences used for PCR-Sanger sequencing.(DOCX)  Click here for additional data file

Paper: PMC3750053
